Gene lists read by software from the paper's tables and supplementary files (Rummagene). Names were converted to human gene symbols, whatever the organism studied; row order is not kept.

Genes (6): IL6 CCL2 TLR3 TPSAB1 MPO CXCL1
Column: 12951_2026_4917_MOESM1_ESM.xlsx-Fig_4_H-Unnamed_0; 12951_2026_4917_MOESM1_ESM.xlsx-Fig_8_K-Unnamed_0; 12951_2026_4917_MOESM1_ESM.xlsx-Fig_10_I-Unnamed_0

Genes (5): IL6 MPO CXCL1 TPSAB1 CCL2
Column: 12951_2026_4917_MOESM1_ESM.xlsx-Fig_5_H-Unnamed_0

Genes (5): TPSAB1 MPO IL6 CCL2 TLR3
Column: 12951_2026_4917_MOESM1_ESM.xlsx-Fig_9_K-Unnamed_0

Paper: PMC13749831
